Paper: PMC4744995
Source: Rummagene, which extracts columns of genes from supplementary tables. Genes are given as human symbols even where the study used another organism, and not in the table's order.

Column: IJC-137-2374-s008.xlsx-Supplementary_Table_1-Unnamed_3
Caption: Supporting Information Table 1‐8  Click here for additional data file
Genes (15): CTNND2 DEPP1 MAL2 CDH23 DHRS2 SCGB1D2 SH2D3C EEF2K PTHLH ADORA2B PBX1 LBH ABHD11 PIK3R1 PPFIBP2

Column: IJC-137-2374-s008.xlsx-Supplementary_Table_2-primer_sequences_of_genes_of_which_expression_was_analyzed_with_qRT-PCR
Caption: Supporting Information Table 1‐8  Click here for additional data file
Genes (42): APMAP CCNB1 PTHLH HOXB6 TBC1D10B RIMBP2 RASSF4 DCAF11 CASZ1 NFE2 DAP MRPS12 ACTB DFFA CDH23 PIK3R1 HOXB7 IRX4 OTX1 CLDN4 MAL2 WNT16 SCGB2A2 SCGB1D1 ZNF22 TARDBP PBX1 CTNND2 ING3 FBXO17 EEF2K SH2D3C PPFIBP2 SCGB1D4 ADORA2B DHRS2 DSEL SCGB2A1 SLC2A3 NRL SCGB1D2 ZNF710

Column: IJC-137-2374-s008.xlsx-Supplementary_Table_4-factor
Caption: Supporting Information Table 1‐8  Click here for additional data file
Genes (11): ZNF219 NFKB1 ZNF160 HOXA4 RELA MEF2C NR2F2 SIX3 PDX1 SIX2 MEF2A

Column: IJC-137-2374-s008.xlsx-Supplementary_Table_5-gene
Caption: Supporting Information Table 1‐8  Click here for additional data file
Genes (5): HOXB13 HOXA1 HOXA3 HOXD13 HOXA4

Column: IJC-137-2374-s008.xlsx-Supplementary_Table_6-gene_name
Caption: Supporting Information Table 1‐8  Click here for additional data file
Genes (773): CNST ZNF674 OR1L3 MTX2 RBM12 CDC42SE1 TAT CATSPERG ZNF48 LSM11 TFB2M STEAP1 ZNF639 LSM12 ASB10 GRAP2 KIF3C EIF2A LMLN DEPP1 CFAP70 SSRP1 JARID2 SCARF2 RIC1 APAF1 RHCG MFHAS1 NDRG3 CD7 DUSP3 XBP1 EFCC1 DDIT4 KLF14 CASP8 PAH SARS2 CASZ1 SRSF1 SCGB1D2 CEACAM3 SEC24A RAB34 WNT4 PSME1 CNTNAP5 PHC2 NELL1 CEACAM6 FNBP1 TJP2 ZNF710 TP63 PSME4 CSRNP1 C22orf31 SLC2A4 RNF187 ARMC9 MAEA NFKBID C2orf72 PDCD11 SS18L2 PLEKHN1 PEX26 CDC27 TMEM164 CPAMD8 ABCC5 MICU3 ZNF22 MKNK1 CBY3 DNAJC13 STX8 LITAF DRC9 CEBPG CES2 APOC1 TAF1B CBX1 CYRIA POLR3D RTCB MYL11 ABCF1 FNDC3A SAT1 CSE1L ESCO1 LRGUK NKIRAS1 KLK11 CD2BP2 PIK3R1 GPC4 ARHGEF19 GLB1L3 AMHR2 GPR83 TAF5L SETD1B BCL2L13 IFNAR1 ARHGEF38 BCL2L1 NCR2 TANC1 RABGAP1 CLDN3 WDR45B TRMU CHFR DPP6 CDH26 PERM1 OR13D1 MYO1G SLC35A4 NOS1AP CXCL12 ZNF404 SPINT1 TMEM156 AK3 P4HA2 WDR33 MTOR ZWINT LSM5 CNFN DNMT1 SEC31B GCNT1 MFSD8 FOXJ2 ARK2N SOX14 LBH SMO DENND1C PRRC1 ROMO1 KPNB1 TTC33 PPP1R7 SOS2 ZNF354A RASSF4 HEBP1 LCOR QRFPR TCIM SMIM43 GRM4 HERC5 CIAO2B ZNF341 ATP5MK SNAPC2 GPR143 RAB8B DUSP1 TRIM55 SVEP1 CITED2 UROS ZFYVE19 SNRPD1 DGLUCY TUBGCP6 PCK2 TRPC6 GPR107 THG1L SNW1 G3BP1 SLC16A5 ARL11 QPCTL COPZ2 CFAP52 NACC1 SPZ1 PPP1R14D HNRNPH1 UCMA DCK H2AC21 SDF2 UACA CREB3L3 MED18 POLI NKTR HDAC11 ZNF492 VN1R5 MTDH DSEL NFE2L1 CTXN1 SAXO1 TMEM41B LAMC2 CLDN18 NLRP12 ZCCHC7 PTHLH FANCA CBLB ALDH1B1 SETD2 AFTPH ZNF770 SLC66A3 PTPN1 ZNF605 ST6GAL1 KCNK6 CCL16 C4BPA PAX3 STX10 ITPKA RHOF NT5C PTPN18 CALM3 ARPC2 TTC39B LHB MPZL1 POLR2D NDUFA2 NPIPB3 YWHAB ENTHD1 SEPTIN1 CD14 BDH1 SLC30A4 SECTM1 CHST7 ERLIN2 NFKB2 HDAC10 TRUB1 STYK1 TSR2 AFF1 TSPAN12 RRAD RGS20 BNC1 MBLAC2 DHX34 ANGEL1 ZDHHC9 DCAF11 MACROD1 RINT1 RYR1 KREMEN1 SCYL1 PPFIBP2 PHF23 C1orf56 GINS4 EIF1AY NRG4 CHPT1 RNF4 APBA3 FEM1A CWF19L2 PLD1 RPL11 WRAP53 LDHAL6A ACOT4 LATS1 DSN1 C4BPB GYS1 SGSM3 PPM1J FGFR1 BEND4 CCDC144A CLSTN1 MAVS CPSF3 BNIPL CPA5 HPN ZNF41 MYADM ZBTB24 GPR84 KLK10 UBIAD1 ZNF33B MKRN2 SNX11 CCDC43 CDC25B ALOX12 DCUN1D5 FAM168B PASK SFTPB ARMCX1 MUC4 ZNF560 APMAP REPS2 SLC25A19 SLC8B1 PCYT1A TNRC6B BCCIP PCBD1 MMP15 CDH17 GNA11 TUSC3 SLC25A24 HCST COX7A1 PAIP2 ING3 SSU72 LRRC38 TBC1D10B APOE IRX4 POMC ZFP14 FXYD2 ATP11C BCAS2 CDC25A UBE3A GPBAR1 NDUFA1 CDH23 NIPA2 CDK9 PDE1A SYCP2 ZNF621 GTSE1 SLC39A2 TNFAIP2 MAGEB2 EFHD1 ZNF518B SRA1 TLE5 CTBP1 SLC38A12 YBX2 IL1R2 DHDDS ARNT2 HDGF USP13 OR2T12 STIM2 IL27 SIRT2 SRBD1 GPR22 THRB PCGF2 SLAMF1 WNT16 LRRC4B DHX37 DYNLT2B KANK2 ZBED5 PRKACA LTBP4 NRBF2 TGM3 CCNI NF1 RRM2 P2RY2 TMCO1 ARL4D NOL10 CT47B1 ZFYVE26 CPA1 SEPTIN4 RERE MTFR1 CLEC4A GBX1 STX1A GPR176 NPVF PCDHB2 PDE6A TAFA3 GLT8D1 IER2 NAT9 CUL5 COG7 SALL2 FLNB CTH HTR1A IMP4 PHACTR4 ARMC7 TBL1XR1 SLC29A2 SETDB1 OLFML2B CPSF6 UBE2G1 MICAL3 CACNB4 BATF MS4A12 CCNB1 HES4 OPHN1 IL12A POLR3G RAI14 NRL NKX1-2 ZNF546 GIMAP1 RALGAPA2 RPL5 ZNF487 CIAO2A NID1 EEF2K ADORA2B APOBEC3G CFAP97D1 AMPH TLE2 IL20RB ZNF385A CCDC82 PDX1 CTSH LIPI PBX1 PIWIL2 TMEM100 JMJD1C GOLM2 EXOSC9 MOSMO JRKL ATP6V1H CRX RCBTB1 SPCS1 RASAL2 LHPP RPS27L GLG1 CACNG6 H3-5 TOB2 HYCC1 IGFBPL1 ZFP62 INO80D RAB10 AQR ANPEP DDHD2 RYBP GIMAP2 ESF1 TXNL1 ABHD13 ZNF264 MED24 KCNIP3 PRKAA1 CDCA8 CREB3L2 DAZAP2 COLEC12 PCTP PCBP2 UTRN RAX2 DDX6 TANGO2 SLC26A2 KLK13 CCDC198 HIF1AN MTO1 FAM9A SUPT6H APOOL LINS1 FOXD3 ZNRF4 AHCYL2 CLPTM1 MAK STK31 VPS13B IKBIP TMEM26 ROR2 FAM120B GLRX2 TASL NOX5 NUP155 CLDN7 KMT2E CDC14B FUBP1 AHSG BCAS1 FOXK1 ARMCX4 CIMIP1 OR4C15 RSBN1L API5 ZNF544 H2AC20 THRA H2AC25 DNAJC17 GIPR MYO1B SLC25A23 FN3KRP PLEKHB2 TCF7 POU6F1 TMED4 RAP1GDS1 NXPH1 MLLT11 PRCC PUS7 ALDH7A1 PHLPP2 ATP5F1B PPP1R3D HNRNPF KIF27 GALC CES3 XIRP1 SHROOM2 NDUFS7 PDE12 RAB40B FGF1 BIN1 ZNF620 SERP1 DHRS2 FAM168A ANGEL2 GINS2 CDC42EP4 TRAK1 BBS10 KRT15 GIMAP4 DNM1 SEC61A2 EIF3J DNAJB4 TPR PHTF2 CDC73 REST ATG10 AOPEP ATP1B2 ARHGAP28 PROCA1 METTL3 NFYB DAP DMRT1 RAD54B SLC2A3 NLRC5 GABPB2 DNAJC5 LIG4 CRABP1 CEACAM20 NCBP2 ITGB1BP1 CTNND2 NDUFB11 ODAD4 FGF20 NUDT3 SLC6A17 HMGCLL1 PMEPA1 TPX2 ASB7 TMEM60 CNTNAP4 PHIP NDUFB8 DNAJB7 SNRPD2 ATP8B1 ASF1B SPRY4 PDZD9 GPR18 HCRTR1 AIRIM ZNFX1 SEC23IP ODR4 SSX5 XAGE5 PWWP2A RNF148 CALN1 PHF14 EBLN2 SETX KLK12 COL23A1 GTF2IRD1 ITM2C LTBP1 BTNL8 MARCHF10 OAT PRPF31 PHAX ARMC1 SUSD3 WDR7 SLC15A1 CLDN4 CCR4 TP53 CSTF2T SACK1A WDR83 RNF19B SRM TENT5A ATOH7 NAV2 AVL9 HELZ SPAG11B SV2A QRICH1 TYROBP CTDSP2 PEF1 SDC3 AKAP17A USP26 MOB2 OGDH DAZAP1 ARID1B RLBP1 NT5C2 NFIC VMA22 PSMD1 CCDC85C WDR41 SHOX AR PDCL CFAP92 PXMP4 AK2 BOLA1 GFM2 ZNF83 CCT8L2 TJP3 SYNJ2 ZBTB46 MRPL24 GSPT1 NFS1 PISD OR2S2 PEX11G ASMT UBE4B MSC E2F8 HJV SLC25A18 NOC2L GAMT CAPNS1 ARG1 RBM10 OTX1 MTHFD2 ZNF703 CELA2B APOBEC3F C5AR2 YIF1B DNMT3A NFKBIB ZNF180 RNASE2 SPACA4 URB2 NUP133 PDLIM4 S1PR3 CEP295 TBL1X USP46 RIMBP2 RNF113A SEPHS1 MAL2 CIZ1 MBD2 ABHD18 OAZ2 MS4A1 GOSR1 DMD TNK2 BRI3BP VEZF1 SEPTIN12 PADI2 ABHD11 COP1 HEXIM2 HVCN1 MFN1 RNF133 SNX1 DBF4B H2BC21 CIMIP5 RBM11 PIP5K1C GGA3 CCDC117

Column: IJC-137-2374-s008.xlsx-Supplementary_Table_6-ensembl_gene_id
Caption: Supporting Information Table 1‐8  Click here for additional data file
Genes (767): SEC61A2 FOXJ2 SCYL1 H2AC20 DENND1C MUC4 PDX1 DYNLT2B CPAMD8 AIRIM LINS1 SLC26A2 TCIM GOLM2 APAF1 CIAO2B FAM168A HYCC1 COLEC12 SOX14 TGM3 CHPT1 QPCTL UTRN USP13 SUSD3 GSPT1 CSTF2T KIF27 ATP11C RNF19B BDH1 SEPHS1 APOC1 ZNF620 CATSPERG ZNF487 GTSE1 RSBN1L SLC39A2 PEX26 FLNB C4BPB NFKBIB ARK2N SLAMF1 PIP5K1C GPR176 BEND4 DDIT4 FOXD3 CASZ1 NOC2L GIPR TMEM164 KCNIP3 CEP295 NOL10 ROR2 PPP1R7 GLB1L3 OR13D1 OR4C15 TSPAN12 OTX1 ATG10 TLE5 ALOX12 SPACA4 PADI2 ZNF264 PRKAA1 HES4 MFSD8 ATP6V1H TANGO2 SDC3 UCMA EIF3J ABCC5 UBE3A TMEM26 FAM168B DUSP3 HDGF ARL4D CLDN4 RAI14 NKTR RBM10 IRX4 VEZF1 RNF187 NUP133 NRG4 LAMC2 DNAJC13 ESCO1 PCBD1 SETD2 NFIC EIF1AY CCT8L2 CBLB DNM1 RAD54B TAT STX1A TPX2 OGDH TMCO1 VMA22 BCAS2 ZNFX1 JRKL DHDDS SHROOM2 ZDHHC9 OPHN1 APOBEC3F H3-5 DNAJC17 GABPB2 CDC27 TRUB1 UROS CPA5 ZNF639 RERE YBX2 AMPH DCK DPP6 TPR TNFAIP2 GLG1 ALDH7A1 CTBP1 PISD AFTPH SARS2 CDC42EP4 TCF7 ZFP62 WDR83 ASB7 WDR45B SMO RAX2 USP46 SNRPD2 TTC33 UBIAD1 PHC2 LHPP LHB ESF1 GPR18 ASB10 NFKBID RCBTB1 ARID1B C5AR2 C1orf56 MMP15 SLC16A5 QRICH1 MS4A12 SNRPD1 FUBP1 GPR143 GFM2 ZNF703 TRAK1 SLC25A24 ASF1B NIPA2 RNASE2 TAF1B SFTPB KMT2E LSM5 ADORA2B SOS2 MYO1B SACK1A ZNF544 APOBEC3G CLDN3 DGLUCY KLK12 NXPH1 PHAX HNRNPH1 SEC23IP PIK3R1 CLEC4A KANK2 CIZ1 ABHD11 CSE1L PCBP2 PDLIM4 PCK2 NAT9 PHF23 DBF4B SLC25A23 BCCIP POLR3G MYO1G CIMIP5 FEM1A ZNF83 HCST RAP1GDS1 ZFYVE19 CPSF3 ARL11 KLK13 TNK2 BCAS1 IL20RB LATS1 DAP TASL MICAL3 NRBF2 MOSMO SLC30A4 ZNF354A CLDN18 SPRY4 TAFA3 QRFPR C4BPA CRABP1 H2AC21 CALN1 CCNI DEPP1 RHCG IMP4 CALM3 ST6GAL1 RNF113A RNF148 DSN1 GPR84 LMLN CTDSP2 ITGB1BP1 SLC38A12 ANGEL2 CD14 MFN1 HERC5 OR1L3 ROMO1 GPBAR1 TYROBP LSM12 SNW1 HEXIM2 BNC1 SDF2 SEC24A AMHR2 SERP1 PLD1 CEACAM6 ODR4 RTCB ARNT2 API5 PEX11G ZNF22 RNF133 ZNF341 SNX1 CDK9 ZNF180 ANGEL1 NFYB AVL9 ITM2C TENT5A TANC1 CACNG6 THRA CIAO2A PTPN18 S1PR3 NDUFA1 WNT4 MACROD1 SLC25A19 FGF20 RYR1 ZNF404 LBH SAT1 ZBTB46 PAH CCDC43 ALDH1B1 MTFR1 PRPF31 DUSP1 PASK IL27 PTPN1 AHCYL2 PDE1A CLSTN1 CDH17 OAT PRRC1 ANPEP SEC31B RHOF CCNB1 CCDC144A CDC73 CPA1 SLC2A3 ZFP14 ARMCX4 POU6F1 PDE6A CTSH KREMEN1 COL23A1 CES3 PCDHB2 TFB2M GOSR1 MS4A1 CRX SRA1 CDH26 ATP5MK EFCC1 KLK11 ARHGEF38 RIMBP2 CAPNS1 NFS1 CEBPG H2AC25 SEPTIN12 GCNT1 PLEKHB2 COX7A1 PERM1 MTHFD2 BIN1 YWHAB RAB34 BCL2L1 UBE4B MPZL1 MARCHF10 DNAJB7 ZNF560 HVCN1 PTHLH CITED2 TAF5L CNTNAP5 MLLT11 AR RAB40B ARMC7 KRT15 COPZ2 CCR4 ZBED5 LCOR CWF19L2 PAX3 POMC INO80D ARMCX1 FOXK1 IFNAR1 RALGAPA2 TBC1D10B AKAP17A DMD SVEP1 PROCA1 SLC6A17 BNIPL STEAP1 STX8 PSME4 RNF4 SCARF2 PEF1 RPS27L ACOT4 PUS7 DHRS2 NT5C HNRNPF GNA11 ABCF1 ABHD18 GBX1 CREB3L3 NF1 NDUFA2 IKBIP G3BP1 RIC1 LRGUK NUP155 CHST7 ZBTB24 E2F8 SV2A RASSF4 GGA3 PSME1 GINS2 AQR RBM11 SPAG11B HELZ APBA3 ATOH7 ATP5F1B MYL11 PDZD9 SLC2A4 CD7 RPL11 ZNF621 PHACTR4 CCDC85C BCL2L13 NKX1-2 SLC15A1 ZNF674 PDCD11 ZCCHC7 CD2BP2 HPN APOOL CDC42SE1 PCYT1A CBX1 REPS2 FGF1 SRSF1 RYBP DRC9 IGFBPL1 EEF2K SLC8B1 TUSC3 LRRC4B CYRIA TNRC6B RBM12 GPR22 GRM4 MAGEB2 HDAC10 ARHGEF19 CBY3 HCRTR1 KPNB1 THRB TRMU GTF2IRD1 DCUN1D5 PPP1R14D MTDH NFKB2 TMEM60 PWWP2A REST PHTF2 CDH23 NELL1 CFAP70 SEPTIN1 MTX2 TJP3 QARS1 RAB10 PRKACA RLBP1 MBD2 MYADM HEBP1 NDRG3 ODAD4 VN1R5 CFAP52 MBLAC2 GLT8D1 ADGRE5 PPM1J CDCA8 GPR83 GINS4 CASP8 HTR1A LSM11 HJV GAMT SECTM1 SNAPC2 TP53 COP1 ZNF518B SPCS1 PCTP ZNF41 SAXO1 TUBGCP6 KIF3C DHX34 IL1R2 JMJD1C SLC35A4 TP63 DNMT3A TMED4 TMEM41B OR2T12 ZNF546 WNT16 MOB2 ABHD13 SIRT2 CCDC82 TTC39B CNFN ZWINT NCR2 ARG1 SUPT6H CACNB4 ATP1B2 TXNL1 SGSM3 MFHAS1 ING3 TBL1X PIWIL2 DMRT1 ZNF492 RRAD ZNF33B SS18L2 RGS20 TRIM55 AK3 SRM CTH MED24 TBL1XR1 SPZ1 TOB2 CLDN7 STK31 FAM9A PBX1 GALC PPP1R3D CFAP97D1 STYK1 NRL MTO1 SLC25A18 NAV2 OAZ2 PLEKHN1 GIMAP4 LTBP1 GPC4 CEACAM3 ZNF48 POLR2D NT5C2 TLE2 CELA2B ARPC2 MAL2 APMAP FNDC3A EBLN2 GLRX2 NDUFS7 PPFIBP2 AOPEP NFE2L1 GRAP2 OLFML2B DDX6 WRAP53 FNBP1 FN3KRP WDR41 ZNF385A H2BC21 FGFR1 HDAC11 SLC66A3 POLR3D PDE12 PAIP2 CCDC198 HIF1AN RPL5 CLPTM1 SETDB1 COG7 RRM2 BATF EXOSC9 DNAJB4 THG1L ZNF605 IL12A SYCP2 NCBP2 BOLA1 CTXN1 CDC14B ERLIN2 SSX5 PSMD1 CPSF6 XIRP1 C2orf72 CUL5 DCAF11 MRPL24 BTNL8 ZNF710 VPS13B RASAL2 EFHD1 URB2 METTL3 P2RY2 WDR33 USP26 NACC1 CREB3L2 SETX CNTNAP4 SALL2 LIG4 CDC25B CSRNP1 CFAP92 LRRC38 ASMT MSC STIM2 PWWP3A ENTHD1 SNX11 RINT1 SRBD1 HMGCLL1 MED18 MAVS MTOR C22orf31 FXYD2 PHLPP2 MKNK1 NDUFB11 CCDC117 UBE2G1 XBP1 GIMAP2 ARMC1 BBS10 ITPKA TMEM100 SETD1B LITAF P4HA2 TJP2 NKIRAS1 MAEA CT47B1 LTBP4 NLRP12 PHIP KLK10 PHF14 CNST SSRP1 DAZAP2 STX10 DDHD2 FANCA TRPC6 MAK CXCL12 NID1 AFF1 RABGAP1 CIMIP1 JARID2 PDCL FAM120B ARHGAP28 DSEL SMIM43 DNAJC5 CTNND2 POLI APOE NOS1AP UACA PMEPA1 DHX37 ATP8B1 BRI3BP SCGB1D2 NDUFB8 MKRN2 SLC29A2 ZNRF4 CES2 SHOX AK2 LIPI NLRC5 GPR107 AHSG LDHAL6A SPINT1 TMEM156 DNMT1 ZFYVE26 CDC25A PRCC SYNJ2 PXMP4 KCNK6 DAZAP1 WDR7 RAB8B ARMC9 ZNF770 NPVF MICU3 GIMAP1 SSU72 YIF1B EIF2A CHFR TSR2 XAGE5 IER2 GYS1
